Paper: PMC5613679
Gene lists read by software from the paper's tables and supplementary files (Rummagene). Names were converted to human gene symbols, whatever the organism studied; row order is not kept.

Column: OMCL2017-1202459.nxml--Subunits
Caption: level of ND2, ND3, ND4L, ND5, or ND6 among sham, GDX, and GDX-TP rats (**Table 3**)  Effects of TP on the mRNA levels of mtDNA-encoded subunits of complex IND1ND2ND3ND4ND4LND5ND6
Genes (7): MT-ND6, MT-ND4, MT-ND4L, MT-ND3, MT-ND2, MT-ND1, MT-ND5
